Gene lists read by software from the paper's tables and supplementary files (Rummagene). Names were converted to human gene symbols, whatever the organism studied; row order is not kept.

Genes (6): AHNAK2, ASXL2, COL18A1, DENND1B, KIAA0232, PDE11A
Column: 41467_2025_67263_MOESM1_ESM.pdf-8-DCTN2

Genes (43): ADORA2A, ADORA2B, CD80, CD83, CTLA4, CTSE, DUSP6, E2F1, E2F2, EGR1, EGR2, EGR3, F2R, FASLG, FYN, GADD45B, GCH1, HAVCR2, HLF, HSPA1A, ID2, IKZF2, IRF4, JARID2, KLRC1, KLRD1, KLRG1, LAG3, LAIR1, NDRG1, NFATC1, NR4A2, NR4A3, PDCD1, PFKP, PRDM1, RGS16, RNF128, RNF19A, SLC29A3, TNFSF11, ZBTB32, ZFP36L1
Column: 41467_2025_67263_MOESM1_ESM.pdf-9-BTLA

Genes (51): BST2, CCL3, CD2, CD226, CD27, CD40LG, CST7, CTSW, EIF2AK2, EOMES, FASLG, GBP1, GNLY, GZMA, GZMB, GZMH, GZMK, GZMM, HERC5, ICOS, IFI44L, IFIH1, IFIT1, IFIT3, IFITM3, IFNGR1, IFNGR2, IL2, IL2RA, IL2RB, IL2RG, IRF7, ISG15, KLRB1, MX1, MX2, NKG7, OAS1, OAS2, OAS3, OASL, PLSCR1, RSAD2, TNFRSF18, TNFRSF25, TNFRSF4, TNFRSF9, TNFSF10, TNFSF4, TNFSF8, TNFSF9
Column: 41467_2025_67263_MOESM1_ESM.pdf-9-CD28

Genes (52): ABCB1, ABCC2, ABL1, ABL2, AKT1, AKT2, AKT3, ALK, ANGPTL7, ASXL1, ATM, ATRX, BRAF, BRCA1, BRCA2, CBL, CCL2, CCL20, CCL4, CD8A, CDA, CDH1, CDKN2A, CHD7, CHIC2, CREBBP, CRLF2, CSF1R, CTNNB1, CYP19A1, CYP2A13, CYP2A6, CYP2A7, CYP2B6, CYP2C19, CYP2C9, CYP2D6, CYP2D7, DACH1, DDR1, IFNG, IL12A, IL17A, IL1B, IL2, IL23A, IL6, PRF1, PTGS2, TBX21, TLR4, TNF
Column: 41467_2025_67263_MOESM1_ESM.pdf-9-IL1A

Genes (47): DDX3X, DDX54, DPYD, EGFR, ERBB2, ERBB3, ERBB4, ESR1, EVI2A, EVI2B, FBXW7, FGFR1, FGFR2, FGFR3, FGFR4, FSTL5, FTL, GNA11, GNAQ, GNAS, GSTP1, H3-3A, HNF1A, HRAS, IDH1, IDH2, IL1RAPL1, INPP4B, JAK1, JAK2, JAK3, KDM6A, KDR, KIT, KMT2A, KRAS, LAMA2, LCK, LPAR6, LTK, MAP2K1, MAP2K2, MAP2K4, MAP3K1, MAPK1, MEIKIN, MET
Column: 41467_2025_67263_MOESM1_ESM.pdf-9-DDR2

Genes (51): MGST2, MLH1, MPL, MST1R, MTOR, MYC, MYD88, NELL2, NF1, NOTCH1, NPM1, NRAS, OMG, PDGFRA, PDGFRB, PHF6, PIK3CA, PIK3R1, PSMB1, PSMB2, PSMB5, PTCH1, PTEN, PTPN11, RAF1, RARA, RARB, RARG, RB1, RET, ROS1, RPS6KB1, RUNDC3B, RUNX1, RXRA, RXRB, RXRG, SDCCAG8, SHH, SHOC2, SLC22A1, SLC22A2, SLC31A1, SLC34A2, SLC45A3, SLCO1B1, SMAD4, SMARCA4, SMARCB1, SMO, SOS1
Column: 41467_2025_67263_MOESM1_ESM.pdf-9-MGC32085

Genes (48): ACE2, ADAMTS6, ADPGK, ANG, ANGPT1, ANGPTL4, ANP32B, AOPEP, APOL3, AREG, ARHGAP35, ARID2, ARRDC4, ASCC1, ATF3, ATF4, ATF5, AXL, B4GALT7, BATF2, BCL2L2, BEX3, BHLHE40, BIRC3, BLCAP, BMP2, C2CD5, C3, CBS, CBX2, CCDC33, CCDC80, CCL1, SRC, STK11, SUFU, TAS2R38, TET2, TMPRSS2, TP53, TPX2, TRRAP, TYK2, UGT1A9, UTY, VHL, WT1, YES1
Column: 41467_2025_67263_MOESM1_ESM.pdf-9-SPRED1

Genes (55): CCL16, CCL2, CCL20, CCL24, CCL26, CCL3, CCL3L1, CCL4, CCL5, CCL7, CCL8, CCN2, CCND1, CCND3, CD14, CD163, CD163L1, CD276, CD40, CD55, CD82, CD9, CDCA7L, CDKN1A, CDKN1B, CDKN1C, CDKN2D, CHMP5, CHPF2, CILP, CITED2, CLCA2, CLDN1, CLSTN2, CLTB, CNTLN, COL10A1, COL17A1, COL6A5, CPA2, CPE, CREG1, CRYAB, CSF1, CSF2, CSF2RB, CST2, CST4, CSTB, CTNNB1, CXCL1, CXCL10, CXCL11, CXCL12, CXCL14
Column: 41467_2025_67263_MOESM1_ESM.pdf-9-CCL13

Genes (57): ATOSB, CXCL2, CXCL3, CXCL5, CXCL8, CXCL9, CXCR2, CYP1A1, CYP1B1, DDA1, DGKA, DHRS7, DIO2, DKK1, DUSP6, DYNLT3, EBI3, EDN1, EFNB3, EGF, EIF2S2, ELMOD1, EPSTI1, EPYC, EREG, ESM1, ETS1, ETS2, ETV5, F3, FAIM2, FAM234B, FAS, FBL, FGF1, FGF2, FGF7, FILIP1L, FN1, FOLR3, GBE1, GBP4, GCA, GDF15, GDNF, GEM, GMFG, GMPR, GNG11, GPR155, GSN, GSTM4, GUK1, H2AJ, HAMP, HBS1L, NIBAN1
Column: 41467_2025_67263_MOESM1_ESM.pdf-9-CXCL16

Genes (52): CXCL8, H1-1, H1-3, H1-4, H2AC21, HGF, HIF3A, HMGB1, HPS5, HSPA2, HTATIP2, ICAM1, ICAM3, ICE1, ID1, IDO1, IFI16, IFI27, IFI30, IFIT1, IFIT2, IFIT3, IFITM3, IGF1, IGF2BP1, IGF2R, IGFBP1, IGFBP2, IGFBP3, IGFBP4, IGFBP5, IGFBP6, IGFBP7, IGFL1, IGFL2, IL10, IL13, IL15, IL18, IL1RN, IL2, IL32, IL36G, IL6, IL6ST, IL7, ING1, INHA, IQGAP2, IRF5, IRF7, ISG15
Column: 41467_2025_67263_MOESM1_ESM.pdf-9-HERC5

Genes (46): CERS3, ITGA2, ITGB3, ITPKA, ITPRIPL1, JCAD, JUN, KCTD3, KIAA1671, KITLG, KLC1, KLK5, LBR, LCP1, LGALS9, LPO, LRP10, LUM, MAP1LC3B, MAP2K3, MAPK11, MCUB, MDM2, MEIS1, MIF, MLKL, MMP1, MMP10, MMP12, MMP13, MMP14, MMP2, MMP3, MMP9, MSX2, MT-CYB, MUC17, MX1, MX2, MXRA5, NAP1L4, NDN, NEGR1, NFIA, NME2, PCP4
Column: 41467_2025_67263_MOESM1_ESM.pdf-9-ISG20

Genes (52): CDKN2A, NRG1, NXN, OAS2, OAS3, OASL, OLR1, OPTN, P4HA2, PAM, PAPPA, PARP1, PATZ1, PCIF1, PDLIM1, PDLIM4, PDS5B, PEA15, PECAM1, PGF, PHLDA1, PIGF, PLA2G2A, PLA2G2F, PLAT, PLAU, PLAUR, PLK3, PLOD1, PLXNA3, PMAIP1, POFUT2, PPBP, PRSS22, PSG2, PSG6, PSG7, PTCHD4, PTGER2, PTGES, PTMA, RAB13, RAB5B, RABGGTA, RAC1, RBL2, REL, RGL2, RHNO1, RHOB, RND3, TENM2
Column: 41467_2025_67263_MOESM1_ESM.pdf-9-NOL3

Genes (54): RPTN, RRAS, RSPH3, RTP4, S100A11, S1PR3, SAA1, SAA2, SAMD9L, SARAF, SBSN, SCAMP4, SCN3A, SCOC, SERPINB2, SERPINB4, SERPINE1, SERPINE2, SLAMF1, SLC10A3, SLC16A14, SLC16A3, SLC7A11, SLC9A7, SLCO2B1, SMCO3, SMO, SMPD1, SMURF2, SOD1, SOX17, SOX4, SPARC, SPATA6, SPIN4, SPP1, SPX, SRPX, SRPX2, SSRP1, STAG1, SUSD6, TAC3, TAF13, TAP1, TCN1, TES, TFAP2A, TGFB1, TGFB1I1, THBS1, TIMP2, TIRAP, TLR2
Column: 41467_2025_67263_MOESM1_ESM.pdf-9-RPS6KA5

Genes (32): CDC50A, DNAI3, DNAI4, TMEM59, TMEM87B, TMSB15A, TNF, TNFAIP2, TNFAIP3, TNFRSF10B, TNFRSF10C, TNFRSF11B, TNFRSF19, TNFRSF1B, TNFRSF8, TNIP2, TOLLIP, TRDMT1, TREM2, TSPAN13, TSPYL5, UFM1, USP18, USP6NL, VEGFA, VEGFC, VGF, WNT16, WNT2, WWC2, ZBTB7A, ZC3H4
Column: 41467_2025_67263_MOESM1_ESM.pdf-9-TMEM159

Genes (6): BTLA, CTSW, HSPA1A, KLRC1, KLRG1, PFKP
Column: 41467_2025_67263_MOESM1_ESM.pdf-10-LAIR1

Genes (94): ABCC2, ABL1, ABL2, AKT3, ANGPT1, AOPEP, ATF3, ATM, BEX3, BIRC3, C3, CBL, CCND1, CD163, CD55, CDH1, CNTLN, COL17A1, CPA2, CREG1, CSF1R, CTNNB1, CTSB, CYP2B6, DACH1, DYNLT3, EGFR, ERBB4, FBXW7, FGFR1, FGFR4, FLT3, FLT4, GPR155, GSN, HGF, HPS5, HTATIP2, IGF2BP1, IGFBP3, IGFBP4, IGFBP6, IL1RAPL1, IL2RB, INPP4B, IQGAP2, IRF5, ITGA2, KLC1, LAMA2, LBR, MAP2K3, MAP2K4, MCUB, MGST2, MMP3, MUC17, NAP1L4, NF1, NXN, OPTN, PARP1, PDS5B, PEA15, POFUT2, PSMB2, PTPN11, RAC1, RAI14, RB1, RET, RND3, ROS1, RPS6KA5, RPS6KB1, SAA1, SARAF, SBSN, SERPINE2, SHH, SHOC2, SLC22A2, SLCO1B1, SNCAIP, SPARC, TNFAIP2, TNFSF13B, TPX2, TUBGCP2, TYK2, USP6NL, WWC2, ZBTB7A, ZC3H4
Column: 41467_2025_67263_MOESM4_ESM.xlsx-Figure_4E-Unnamed_4

Genes (8): SP1, SP2, SP3, SP4, SP5, SP6, SP7, SP8
Column: 41467_2025_67263_MOESM4_ESM.xlsx-Supp1B-Unnamed_7

Genes (7): SP1, SP2, SP3, SP4, SP5, SP6, SP7
Column: 41467_2025_67263_MOESM4_ESM.xlsx-Supp1C-Unnamed_7

Genes (9): SP1, SP2, SP3, SP4, SP5, SP6, SP7, SP8, SP9
Column: 41467_2025_67263_MOESM4_ESM.xlsx-Supp1D-Unnamed_7

Genes (13): BTLA, CD226, CTSW, GZMM, HSPA1A, IL2RB, KLRC1, KLRD1, KLRG1, LAIR1, NDRG1, PFKP, TNFRSF9
Column: 41467_2025_67263_MOESM4_ESM.xlsx-Supp7F-Unnamed_4

Paper: PMC12808264
